Paper: PMC10610676
Source: Rummagene, which extracts columns of genes from supplementary tables. Genes are given as human symbols even where the study used another organism, and not in the table's order.

Column: vaccines-11-01600.nxml--Nucleic_Acid
Caption: RNA (dsRNA) and TLR-7/TLR-8 for single-stranded RNA (ssRNA), are predominantly localized within the endosomes (**Table 2**)  Basic pattern recognition receptors (PRRs) that recognize in vitro transcription nuclear acids [78,166,167,168,169]ssRNATLR8NOD2dsRNARIG-IMDA-5NLRP3PKROASCircRNAdsDNA, RNA/DNAcGASAIM2
Genes (8): TLR8, SMOC1, RIGI, NOD2, IFIH1, NLRP3, EIF2AK2, AIM2
